Source: Rummagene, which extracts columns of genes from supplementary tables. Genes are given as human symbols even where the study used another organism, and not in the table's order.

Genes (5): ATXN3 HTT IL2RG MECP2 MYO7A
Column: fbioe-13-1536750.nxml-TABLE_10-Unnamed_3

Paper: PMC12001037
